Paper: PMC7939526
Gene lists read by software from the paper's tables and supplementary files (Rummagene). Names were converted to human gene symbols, whatever the organism studied; row order is not kept.

Column: oncotarget-12-507-s002.xlsx-Supplementary_Table_4-Supplementary_Table_4_List_of_differentially_expressed_proteins_in_FAD_vs_BE
Genes (32): ALOX15B, AZGP1, CA3, CALML5, CBX8, CD9, CXCL14, DPP7, FABP4, FMO3, GSTM1, GUSB, HAPLN3, HPSE2, HSCB, INA, IQGAP3, KANK3, KLF12, KRT75, LITAF, LYPD3, MUCL1, NKD2, PADI2, PIGR, PIP, S100A1, SCGB1D2, TMT1A, TSLIG1, WIPF1

Column: oncotarget-12-507-s002.xlsx-Supplementary_Table_5-Supplementary_Table_5_List_of_differentially_expressed_proteins_in_BT_vs_BE
Genes (320): A2M, ABAT, ABCB9, ABCG2, ACAN, ADA, ADAMTSL4, ADCY6, ADH1B, ADH1C, AFM, AGT, AKR1C3, ALB, ALG13, ALG3, ANK1, AP1M2, APCS, APOA1, APOB, APOC1, APOC2, APOC3, APOE, APOL1, ARHGAP11A, ARHGEF10, ARID4B, ARL6IP6, ASPN, ATG12, ATP6V1F, B4GALT7, BAG2, BCAT1, BDH1, BGN, BRD8, BRIX1, C12orf43, C1QC, C1QTNF3, C1S, C1orf21, C3, C4A, C4B, C4BPA, C5, C6, C7, C8A, C8B, C8G, CA2, CABLES1, CADM1, CCDC141, CD5L, CDKN1C, CEACAM6, CELF1, CEP152, CERS4, CFB, CFH, CFI, CHN2, CHRAC1, CHTF8, CKMT1A, CKS1B, CLU, CNDP1, CNRIP1, CNTLN, COL10A1, COL11A1, COL12A1, COL21A1, COL6A2, CP, CPB1, CPB2, CPN1, CPN2, CRACD, CRACR2B, CSGALNACT1, CTHRC1, CTSC, CX3CL1, CYGB, DCTN5, DEFA1, DESI1, DHCR7, DLG3, DPY19L3, ECM2, EED, EHHADH, ELP4, ENPP4, EPB42, F10, F11, F13B, F9, FBLN5, FBXO42, FCN2, FCN3, FGA, FGB, FGF2, FGG, FN1, FNBP1L, FNDC1, FSTL1, FTH1, FTL, GAMT, GC, GFOD2, GIMAP1, GNAZ, GNG11, GP1BB, GYPA, HABP2, HAPLN1, HAX1, HBB, HBD, HBG2, HDDC2, HLA-E, HMGN3, HP, HRG, HSCB, HTRA1, IFT140, IGF1, IGFBP3, IGLL5, IGSF1, INA, INHBA, INHBC, IQCN, ITGA2B, ITGB3, ITIH1, ITIH2, ITIH4, KATNAL1, KDM4B, KIAA0319L, KIF7, KIT, KLKB1, KNG1, KRT73, LAD1, LBH, LCAT, LCP2, LDAH, LFNG, LMOD1, LOC102723407, LOC102724971, LONRF2, LRRC4B, LXN, LYPD3, LZTR1, LZTS1, MAGEA4, MAP2K7, MARVELD1, MATN4, MAU2, MCL1, MED8, MEOX2, MGST3, MLLT1, MLST8, MMP3, MMP7, MPO, MPP7, MRPS16, MST1R, MTHFSD, MZT2A, NAA38, NDUFS5, NDUFS8, NT5C1A, NTM, OCIAD2, OR1M1, ORM1, ORM2, PAGE2B, PCYT2, PDGFC, PECAM1, PFN2, PHF14, PHF8, PIR, PLCD3, PLG, PLIN2, PLOD2, PLTP, POLD1, POLR2G, POMK, PON1, PPIP5K1, PRADC1, PRG2, PRND, PRORP, PROZ, PTX3, PZP, RABEPK, RBBP9, RBP4, REEP6, RGMA, RGS12, RHBDF1, RNASE3, RNF185, RPL39, RPS29, RRAGD, RRAS2, S100A12, S100A2, S100A9, SAA1, SAA2-SAA4, SCGB1D2, SEMA5B, SEPSECS, SERPINA10, SERPINA3, SERPINA7, SERPIND1, SERPINF1, SERPINF2, SEZ6L2, SFRP4, SH2B1, SH3BGRL2, SH3BP4, SH3D19, SHBG, SIK3, SLC25A1, SLC25A51, SLC2A1, SLC4A1, SLC4A1AP, SMPD2, SOD3, SPN, SPRYD3, SQSTM1, STON2, STRA6, SUN3, SYTL4, TADA2B, TAF15, TENM4, THAP11, THBD, THBS1, THBS2, THOC7, TIMM9, TIMP1, TLK1, TMCO1, TMEM134, TMEM63A, TNC, TOR1AIP1, TPM1, TRAPPC1, TRIM26, TRIM5, TRMT2A, TSSC4, TTC1, TTC39C, UQCR10, USP6NL, VEZF1, VKORC1L1, VMA21, VPS37A, VTN, WDTC1, ZBED1, ZFPL1, ZMYND11, ZNRD2

Column: oncotarget-12-507-s002.xlsx-Supplementary_Table_6-Supplementary_Table_6_List_of_differentially_expressed_proteins_in_MT_vs_BE
Genes (321): ADAMTSL4, ADH1B, ADH1C, AGR2, AGR3, AKAP7, AKR7A3, AKT3, ALDH1A2, ALDH1A3, ALPL, AOC3, AP1M2, AP4S1, APOA1, APOC1, APOC2, ARHGAP11A, ARHGEF5, ARID4B, ATF7, ATG12, ATP1A2, ATP6V1B1, ATRX, BBX, BCAM, BDH1, BOD1, BRD8, BST2, C12orf43, C1orf21, C1orf226, CA12, CA2, CA3, CAB39L, CALB2, CALML3, CAMSAP2, CAPN6, CAPS, CBX8, CCDC137, CCDC61, CD36, CDH3, CDK5, CDKN1C, CEACAM6, CEP152, CHMP5, CHN1, CILP, CKMT1A, CLIC4, CLSTN1, CNPY3, CNTLN, COL17A1, COL1A1, COL1A2, COL4A6, COL7A1, COQ6, CORO1A, COXFA4L3, CP, CPNE2, CPXM1, CRABP1, CRABP2, CRLF1, CSAD, CSNK1E, CXCL12, CXorf38, CYBRD1, DDR1, DHRS4, DNAJB4, DPP4, DSG2, DSP, ECM2, EDNRA, EEF1B2, EFNB3, EGFL7, EHHADH, ELAPOR1, EPPK1, EPS8L2, ERF, ERH, FBRSL1, FBXO42, FER, FGF1, FGG, FMO1, FMOD, FSTL1, FUT8, GALNT2, GAS1, GIMAP1, GK, GNAO1, GNAZ, GOLPH3L, GPN1, GPX7, GTF3C2, HLA-A, HLA-C, HLA-DRB1, HMGA2, HP, HSCB, HSPA12B, ICMT, IGDCC4, IGF2, IGFBP5, IGSF1, INPP4B, IQCN, IQGAP3, IRAG1, IRF6, KANK3, KCTD18, KDM4B, KIT, KLF12, KNG1, KRAS, KRT14, KRT15, KRT18, KRT8, LACTB, LAD1, LAMA3, LAMB3, LAMC2, LBH, LEO1, LGALS7, LITAF, LMOD1, LRP2, LSM7, LSR, LTV1, MAGEA4, MAGEA9, MAL2, MAN2C1, MANF, MAOA, MAOB, MAP1LC3B, MAPT, MAST4, MATN2, MB, MED8, MFAP5, MICAL2, MICAL3, MLPH, MLST8, MMP10, MMP9, MOB3A, MOXD1, MPP7, MRPS16, MST1R, MTFP1, MTSS2, MTX2, MTX3, MUC1, MUC6, MYD88, MYH11, MYLK, MZT2A, NDRG3, NDST3, NFKBIB, NHERF1, NHSL3, NOB1, NRGN, NUDCD1, OAF, ORM2, P4HA1, PATJ, PBX1, PCDH11X, PCF11, PDE4D, PDLIM3, PFKFB3, PGR, PHYHD1, PIP, PIR, PKP1, PKP2, PLAC9, PLEC, PLEKHH2, PLIN4, PLPP3, PODN, PON1, POSTN, PPIC, PPIP5K1, PPP1R12B, PPP1R14A, PPP2CA, PRADC1, PRKACB, PRNP, PTMA, RAB25, RAI1, RANGRF, RECK, REEP6, RFK, RGMA, RIOX2, RNF11, RNF41, RPL21, RPL26, RPL34, RPL35, RPL35A, RPL7L1, RPS15, RPS19BP1, RREB1, S100A1, SAMD4A, SAT2, SCGB1D2, SCML4, SEC14L2, SEMA5B, SEPSECS, SERPINB9, SERPIND1, SF3B6, SFRP4, SH3BP4, SHARPIN, SLC67A1, SMOC2, SMPD2, SNCG, SNUPN, SOD3, SPATA18, SPNS1, SPRY1, SRP9, SRPX2, SRSF4, STAC2, STARD10, STC2, STRA6, STX3, SYTL2, SYTL4, TAF12, TAF15, TANK, THBS3, THBS4, THOC7, THSD4, TJP3, TMEM205, TMEM238, TMTC3, TNS2, TPM1, TPM4, TPTE, TRIM26, TRIM29, TRMT11, TRPS1, TSLIG1, TSLIG3C, TSTD1, UCHL1, UPP1, UPRT, URB2, USF2, USP14, UVRAG, VCAN, VEGFD, WDR59, WIPF1, WWTR1, YIPF3, YIPF5
